Source: Rummagene, which extracts columns of genes from supplementary tables. Genes are given as human symbols even where the study used another organism, and not in the table's order.

Genes (8): CDKN1A CXCL8 DDIT3 HSPA1A JUN PPP1R15A VEGFA XBP1
Column: v1.xml-Table_1-Name

Paper: PMC2756322
